Paper: PMC7082075
Source: Rummagene, which extracts columns of genes from supplementary tables. Genes are given as human symbols even where the study used another organism, and not in the table's order.

Column: pbio.3000631.s013.docx-0-Antibody
Caption: DNA constructs and antibodies used in this paper are listed in S3 and **S4**  Summary of antibodies used in this study.(DOCX)  Click here for additional data file
Genes (10): VPS35, SNX1, SNX2, CD8A, TNFRSF10A, SNX5, SNX6, MBP, GAPDH, LAMP1

Column: pbio.3000631.s011.docx-0-SNX-BARsa
Caption: surface of SNX-BAR-depleted cells are also affected by SNX27 and VPS35 depletion [14, 48] (**S2 Table**)  Shared cargoes affected by loss of SNX-BARs, SNX27, or Retromer.(a) A list of surface proteins affected by the loss of SNX-BARs was reported by Simonetti and colleagues [48]. (b) A list of surface proteins affected by the loss of SNX27 or enriched in the SNX27 interactome was reported by Steinberg and colleagues [14]. (c). A list of surface proteins affected by the loss of VPS35 was reported by Steinberg and colleagues [14]. (d) Cargo proteins with sequence identity of 40% or higher were listed. BAR, Bin/Amphiphysin/Rvs; SNX, Sorting Nexin family; VPS, vacuolar protein sorting.(DOCX)  Click here for additional data file
Genes (23): SLC39A8, MUC16, SLC16A3, SLC6A6, RFT1, SLC7A1, SLCO3A1, ITGA5, CELSR1, LRP8, GGT1, HS6ST2, ADAM17, CSPG4, ATP11A, SLC9A6, SEMA4C, SLC22A5, PTK7, CELSR2, ABCC1, PLXNA3, PODXL

Column: pbio.3000631.s011.docx-0-SNX27b
Genes (16): SLCO3A1, PODXL, ATP11A, SLC52A2, ADAM17, SEMA4C, SLC6A6, CELSR2, LRP8, SLC7A1, SLC22A5, GGT1, SLC39A14, MUC16, PLXNA2, CELSR1

Column: pbio.3000631.s011.docx-0-VPS35c
Genes (13): SLC9A6, CSPG4, ADAM17, SLCO3A1, PLXNA2, SLC22A5, SLC7A1, SLC39A14, ITGA5, GGT1, PODXL, PTK7, HS6ST2
